Source: Rummagene, which extracts columns of genes from supplementary tables. Genes are given as human symbols even where the study used another organism, and not in the table's order.

Genes (225): ADAMTSL4 ADCY8 AHI1 ALPK1 ANP32E ANXA9 AP1AR APH1A ARHGEF11 ARMC3 ARNT ARSB ASAP1 B3GALT9 BBLN BCAN BHMT BHMT2 BICRAL BMI1 BMP8A BMP8B BNIPL BYSL C10orf67 C1orf54 C1orf56 C2CD4D C6orf132 CA14 CAP1 CCN4 CCND3 CD1A CD1C CD1D CD5L CDC20 CDC42SE1 CELF3 CERS2 CGN CIART CIZ1 CMYA5 CNPY3 CNPY3-GNMT COL9A2 COMMD3 COMMD3-BMI1 COQ4 CRABP2 CTSK CTSS CTXND2 CYRIB DEPTOR DMGDH DNAAF11 DNM1 DUSP22 ECM1 EFR3A ELFN1 ELOVL1 ENSA ETV3 ETV3L EXO5 FBXW2 FCRL1 FCRL2 FCRL3 FCRL4 FCRL5 FLG FLG2 FOXP4 GABPB2 GOLGA2 GOLPH3L GPC5 GSDMC GUCA1A GUCA1B HDGF HEYL HHLA1 HOMER1 HORMAD1 HPCAL4 HRNR HYI IGLL5 INSRR INTS1 ISG20L2 JMY KCNQ3 KDM4A KIAA1217 KIRREL1 LCN2 LINGO4 LRATD2 LRRC71 LYSMD1 MAD1L1 MAFK MCL1 MDFI MED20 MED8 METTL25B MFSD2A MICALL2 MINDY1 MLLT11 MPL MRPL24 MRPL9 MRPS10 MRPS21 MSRB2 MTSS1 MUC20 MYB MYC MYCL NDRG1 NEBL NES NFYC NSMCE2 NT5C1A NTRK1 OAZ3 OC90 OTUD1 OXCT2 PABPC4 PEAR1 PEX39 PHF19 PHF20L1 PI4KB PIP4K2A PIP5K1A PLEKHO1 POGZ POU5F1B PPIE PPT1 PRCC PRPF3 PRPH2 PRUNE1 PSMB4 PSMD4 PSMD5 PSMG3 PTCRA PTF1A PTPRF RFX5 RIIAD1 RIMS2 RIMS3 RLF RORC RPL7L1 RPRD2 RPTN S100A10 S100A11 SCNM1 SELENBP1 SEMA6C SETDB1 SH2D2A SLA SLC27A4 SMAP2 SNX27 SPAG6 SQLE ST3GAL3 SWI5 SZT2 TAF8 TARS2 TBCC TCHH TCHHL1 TDRKH TENT2 TFRC TG THEM4 THEM5 TIE1 TIFA TIPE2 TMCO2 TMEM184A TMEM71 TMOD4 TNFAIP8L2-SCNM1 TRERF1 TRIB1 TRIT1 TRUB2 TUFT1 UBR2 UNCX VPS45 VPS72 WASHC5 ZFAND2A ZFP69 ZFP69B ZMPSTE24 ZNF572 ZNF684 ZNF687
Column: mmc2.xlsx-Supplementary_Table_4-Types_of_268_ecDNA_genes

Paper: PMC11301242
